Paper: PMC11988589
Gene lists read by software from the paper's tables and supplementary files (Rummagene). Names were converted to human gene symbols, whatever the organism studied; row order is not kept.

Column: healthcare-13-00729.nxml-Table_4-Item; healthcare-13-00729.nxml-Table_5-Item
Genes (10): ACKR2, C2, C3, C4A, C5, C6, C7, DIO2, MAB21L3, PLEKHM1
